Source: Rummagene, which extracts columns of genes from supplementary tables. Genes are given as human symbols even where the study used another organism, and not in the table's order.

Genes (5): CD68, MOG, GFAP, CNP, MAG
Column: v1.xml-Table_1-Unnamed_1

Paper: PMC4623970
